Paper: PMC7709834
Gene lists read by software from the paper's tables and supplementary files (Rummagene). Names were converted to human gene symbols, whatever the organism studied; row order is not kept.

Column: or-45-01-0191.nxml--Gene
Caption: presented in Fig. 1B and detailed information of the 12 genes is presented in **Table II**  Information on the 12 prognostic genesABRACLCXorf38EMP1HSPB6LIPT1MITD1PTPN6SPRNTRIM38ZNF182ZNF195ZNF524
Genes (12): EMP1, CXorf38, PTPN6, SPRN, HSPB6, ZNF195, ZNF524, TRIM38, ZNF182, LIPT1, ABRACL, MITD1
